Paper: PMC8663782 (part 2 of 13)
Source: Rummagene, which extracts columns of genes from supplementary tables. Genes are given as human symbols even where the study used another organism, and not in the table's order.

Column: jciinsight-6-152288-s100.xlsx-neut_FvH-Unnamed_0
Caption: Supplemental data set 4
Genes (1369): APLP2, CALCOCO2, DGKD, RBM8A, PMF1, KRT10, TSPO, NEDD9, ANO6, KLHL2, SOD2, ZBP1, SYAP1, EDEM3, TRAF3IP3, SRGN, MEFV, TPD52L2, RHBDD2, WSB1, EIF4A3, HNRNPDL, DNAJB9, DUSP6, WDR11, CLEC2B, DMXL2, CEACAM6, CKAP4, RC3H1, TJP1, EVI2A, TRMT1, ACVR1B, CDK11B, PITPNA, ZNFX1, YOD1, H2AZ1, WDR26, TNFRSF9, NT5C3A, VCPKMT, XRN2, TYROBP, CISD1, SETDB2, LTB4R, WASL, MS4A6A, SDCBP, SERINC3, ODR4, ORM1, CD83, AP3B1, MAP3K1, ARID5B, LAMTOR3, CDKN2B, MGAT1, IFNG, TUG1, PDCD4, TUBA1A, HNRNPF, TMPRSS2, MAPK13, MOB1A, PHF12, ISG15, CSK, EFHC2, ALOX5, SBF2, ZNF785, PPP4R2, JUNB, CFL1, TYMP, KLF7, MIDEAS, EPS15, IMPDH1, BRPF3, HBA2, LRG1, APOL6, MAN1A2, PSMB3, CYBB, RNF19B, IFIH1, MAP2K1, PIM1, PRPF3, SERPINA1, CENPC, ARL5B, SCARF1, QKI, ARHGDIB, RASA2, OAS2, SNTB1, SRRM1, YWHAB, FBXL5, TPP1, STK10, CYTH4, RELL1, ITGB8, GTF2I, CNDP1, RIF1, NSMAF, GPAT4, SLC12A9, CCL4, MT2A, GRB10, LITAF, PIWIL4, MORF4L2, NDUFB10, HMGN4, TLE3, MMP7, PRMT2IP, ADAM9, CYP1B1, MTMR6, TNFAIP3, ATP6V0E1, ERI1, ZBTB16, SLC7A7, ZFP36L1, CREB3L2, ABHD2, LILRA6, TLE4, PLK3, MT-CYB, PTPN7, TAS2R40, MYO18A, APOBR, JAK3, TAX1BP1, VAMP7, STAM2, SREK1, RPL18, JOSD1, PRDM8, IDS, TBC1D7, EIF5A, PIM2, GLIPR2, POU4F1, UPP1, CHD9, SETX, CDKN1B, MX2, PSENEN, TBC1D22A, PPP1R10, FRA10AC1, PACS1, MIDN, B4GALT4, ITPK1, CLEC4D, TBL1X, TES, PPARG, HINT3, CD9, PTEN, RB1CC1, HMG20B, TRMT112, ARL4C, IFIT5, PCNX1, TMEM273, EREG, COL7A1, ANPEP, RIT1, PRNP, ZNF570, APOBEC3G, PALM2AKAP2, FNIP1, TNKS2, LAPTM5, HSPA5, MYD88, ZFYVE16, STK38L, HNRNPC, ABCG1, FOS, LRRFIP1, JMJD6, SLC8A1, NECAP1, ZNF316, TIMM10, POLR1C, SERPING1, PPP1R14B, JPT1, ATP11B, CUL3, FTH1, DTNBP1, BMP6, S100A8, TNFRSF1A, SMARCA2, PTPN23, SMARCC1, ARRDC4, DSC2, ARPC3, PNRC2, ALOX5AP, PTAFR, RPAP3, SAP30, FUS, GNLY, RELB, HAUS6, PAPSS1, TNFAIP6, HNRNPLL, USP18, SCAP, ZNF230, FCGR2A, AQP9, HNRNPU, SPRR3, NCOA7, CTSL, BROX, LMNB1, XPO6, CTSB, KPNA1, HMOX1, CTSS, TMEM154, DRAM1, NR4A3, FNDC3A, CEACAM1, HSPA1B, RAB31, DEFA4, AIF1, EPAS1, NLRP1, GMFB, CHSY1, CHMP5, AQP3, MAP3K8, ACOT13, MLLT11, LRIG1, WAPL, XAF1, AP2B1, PDE6A, KCNJ2, MKNK2, ATF4, TNNI2, CSNK1A1, LRRK2, OAS1, TRPM2, RHBDF2, IL4R, MX1, ZC3H12C, KSR1, SRD5A3, IL1RN, SPART, HERC5, AMN1, MON1B, OASL, SEL1L3, TASL, FCN1, AKR1C1, TCN2, SPOPL, NCF2, MCEMP1, MAFB, IL33R, FPR2, SECTM1, CYBRD1, ANTXR2, DNAJB11, XRN1, ICAM1, BTN3A1, PTP4A1, IFNGR1, BATF, IFITM2, CRABP2, HNRNPUL1, CREG1, ITPR3, TNFAIP2, PSME1, HK2, TACC3, TAP1, ARHGAP5, PTPRJ, PDS5B, CALM1, ZDHHC20, TLCD2, IRAK2, CMTM2, TIFA, KLF3, TK2, ADGRE1, PLXNC1, DCUN1D3, CD274, PIGP, LBR, TEDDM1, MECP2, NDRG1, EMC9, ASPHD2, BACH1, DEK, TXNIP, KLF2, TRIM22, GPR82, DOCK4, KLF16, COTL1, RSAD2, CCDC93, NCF1, KRT80, SP1, PPTC7, PDCD6IP, ADAR, GABPB2, OLR1, FRMD3, GPCPD1, STIM2, GLIPR1, EPSTI1, BASP1, CANX, MIMS1, SHFL, ARPC2, IQGAP2, RAB1A, IFI44L, RBPJ, RBM25, HMGB1, ASPH, GNG5, TACSTD2, CLK1, TLR2, SWSAP1, GBP2, SLC35E1, QPCT, FGD4, POLR1F, ANXA1, GRN, AREG, LACTB, CYLD, TPM3, SDHAF3, ID2, TDRD7, PPP4R1, SPG11, ACTG1, NARF, RNASET2, HSD17B4, PKN2, HSPD1, PECAM1, SUSD6, DNAJC25-GNG10, SAMSN1, PPP4C, STN1, ATF3, TKT, SNRK, HSP90AA1, HEMGN, POU2F1, PLXDC2, CYP4F3, DTX3L, IL1R1, FBXO38, AKT2, SPINK7, EGR2, ETFRF1, ANXA2, NDST1, HNRNPA0, RALGDS, MTUS1, MIGA1, IQCN, GPD2, EVI2B, PDIA3, UBALD2, BTG1, APPBP2, MAP3K4, DDX60, MT-ND4, ING2, C3AR1, ADGRE3, TSC22D3, IFIT1, SAMD9, PLEKHG2, GAREM1, TRIM8, GADD45B, TMEM131L, CNTNAP3, RAD18, RNMT, TMEM127, PARP4, PPL, CARD6, SLC16A3, TNPO1, SSB, GBP3, CXCR2, PSME3IP1, ADIPOR2, LRCH3, SKAP2, SERPINB9, LAMB3, NFKB1, CNBP, TMSB4X, RRP12, ZFP36, ITGA5, SIGLEC1, CPQ, MT-CO3, AKAP8, P2RY13, FBXO32, PLXNB2, SAMD9L, ATRX, SPACA6, IFI6, SGSH, COMMD4, TUBB4B, KLHDC8B, GUSB, LMO7, FKBP15, DNAJA2, NUDT3, GLA, USP7, JMY, PPP1R3B, RABGAP1L, SRSF7, SRF, C1GALT1, PFKFB3, INAFM2, LAMTOR5, CABIN1, RASAL3, TGIF2-RAB5IF, CCR1, CYBA, TMCC3, EMP1, CEACAM5, BNIP3L, IL18RAP, ABRACL, R3HDM4, GPX1, YPEL1, GCA, CFLAR, PRXL2A, S100A12, CD177, MAP2K7, NECTIN2, SLC25A39, FGL2, FRY, H2BC18, CD164, EXOSC4, LILRA5, PLIN5, FCER1G, WHRN, HCK, SRRD, WASHC4, SPECC1, LRP10, POR, SESTD1, NECTIN4, KCNJ3, KIAA0040, TRIM5, CLTA, VPS13B, FAM149B1, MKNK1, HP1BP3, TRIM38, MARCKS, CHD4, KREMEN1, PRMT2, DDX17, LY96, FCGR2C, TNFRSF10C, LGALSL, COL18A1, PRKDC, LCP2, DDX46, SSH2, RFFL, RGS18, SERPINB1, ANKRD12, TSPYL1, SPRR2F, FIS1, ZNF438, RABAC1, TALDO1, HMGB2, RAB37, HBB, RAPGEF2, GALM, SERPINB3, LAIR1, CAPZA1, H1-0, SKIL, RAB8B, ATP6V1B2, ATP6V1C1, PSME2, ELF1, RNF145, TTC39B, IGFBP3, MICAL2, HIP1, CD44, FLNA, GOLGB1, HLA-A, JUN, SRRM2, EEF1D, MTMR3, PTPN2, TGFBR1, CLASRP, CCM2, GNAQ, RETREG1, CCNI, BLOC1S1, C5AR1, SEPTIN7, LY6E, SMC6, FCGR3B, MSMB, LATS2, MOB3C, APOBEC3B, STX10, AZI2, CATIP, PRELID1, GNB2, DOK3, FCGR3A, PTMA, LAT2, VPS13D, NDFIP1, MAP3K2, ITGAM, BNIP2, SAV1, MAPK6, TPR, HEXIM1, ATP1A3, IFITM1, CSDE1, RALBP1, IRAK3, GDF15, IGSF6, GNS, YWHAZ, FGFR1OP2, SEC62, ARRB2, CD53, WASF2, PTPRC, ZNF467, ENSA, CHST15, EEF1G, BICRAL, UBXN2B, MAN1A1, EIF1, IL1B, MBP, OTOF, LYN, DCAF12, RNF44, EIF4G3, GTPBP1, FYCO1, VAT1, PLIN2, SH3KBP1, LIPN, PPP3CA, ZNF66, MNT, CYP27A1, ELOVL5, JADE1, CHLSN, PSCA, RILPL2, HBA1, GPR183, BPGM, ZNF292, GADD45G, PYGL, TMC7, HLA-C, ZNF268, CD58, USP53, CSF3R, LARP1, TMEM164, SLA, ADAM17, ARHGDIA, PBX2, MTPN, IL10RA, CAMK1D, CCDC71L, SPG21, HNRNPR, LEPROT, BST1, MUC20, GAPT, TGFBI, SULF2, TRIM33, IDI1, SLC45A4, NIBAN1, RNASEL, NUB1, HNRNPA2B1, CCL2, SRPK2, TFDP1, ABCA13, GBE1, RALGAPA1, DYNLT1, TPP2, ASTN2, SNAPC1, H3-3A, IGF2R, PITPNM1, IFI27, PGCKA1, MNDA, WDFY3, MLKL, CD93, ZCCHC2, IRF1, SCEL, ACSL1, KRT13, KLF4, KDM3A, UQCR11, TNPO3, CLEC12A, MTF1, RBKS, SEPTIN4, COQ10B, CA1, AKT1, FCAR, TIMP1, HCAR2, GNG10, TENT5A, E2F3, ISG20L2, CR1, PCF11, ARRDC3, MYO1F, H3-5, GPR155, PHF11, TAGLN2, TPT1, TMA7, TRA2B, HBM, GTF2B, RP2, SHISA5, FLOT2, HERC6, PARP12, ABCF1, THAP11, LPAR6, SLFN5, SPNS2, SFT2D1, STK26, TCF25, TOR1B, STX6, NAXD, DPEP2, PPP1R15A, CAPN2, CBX4, NUCB1, CTSC, NBPF11, ITGB1, RESF1, GM2A, OAZ2, ABHD3, HIPK3, STAT4, JAK1, TOM1, EFR3A, SERF2, SAT1, ARF5, MYADM, STX17, AKIRIN2, FLT1, CDKN1A, FOSL2, TMSB10, USP3, NPFFR1, TAPBP, SERINC1, COPE, OSTM1, B2M, BPIFA1, ADGRE5, TRIM2, VNN2, BID, CYTIP, PLAU, DNAJC25, TBC1D9B, FOSB, ZEB1, SMAP2, TTPAL, HERC3, VMP1, PGK1, ACOT9, PPM1A, LSP1, ZNF684, PTGER4, IRAG2, DDX21, SARAF, C1orf162, ARGLU1, B4GALNT2, RPL34, CHST7, SRSF5, DISP2, UBC, RBM39, TMC8, KIFC3, CPD, CMPK2, SRFBP1, IQGAP1, BCLAF1, SNX20, LST1, SPRR2E, SLC15A3, EGLN1, TDP2, SLC40A1, B3GNT5, STK17B, FAABTP, AMPD2, CORO2A, IL18R1, TUT4, SPPL2A, TMEM184B, NEDD8, MXD1, GBP1, APAF1, NUDT5, CD46, MMP9, ATG16L2, ZC3H11A, TMEM140, ITPKC, CWC25, TSSC4, TPST1, FHOD1, NABP1, ADPRHL1, CISH, SOCS1, MT-CO2, DDX5, BRD2, TFRC, CKLF-CMTM1, SNX5, GBA1, BTNL8, EAF1, CDC42EP3, SOCS3, WBP11, ADCY3, SH2D4A, HSPA6, GPNMB, METTL9, MYLIP, CD55, AIM2, TIMP2, RPGR, MPZL1, STK4, NCF4, HOPX, CPPED1, JMJD1C, TMEM106B, SIRT1, FAM133B, ANKRD33, LDHA, PIK3IP1, SBNO2, RAP2C, MT-ATP6, ATP6V0B, SMCHD1, WAS, CAT, ARAP2, RUBCN, PARP14, BTNL3, RTP4, EIF2AK2, NFXL1, ELF3, CXCL11, LHFPL2, IVNS1ABP, KCTD12, PER1, PHKB, MOV10, SLC22A23, CCL4L2, CYFIP2, NFE2, OSER1, RPL41, CNTNAP3B, EVPL, ECHDC1, PACSIN2, FCGRT, ELAPOR1, ATG2A, CIRBP, FBXL13, USP10, CDKN2D, TMCC1, GALC, CREB5, RGS2, YPEL5, ANGPT1, UTRN, CCNT2, TMX4, UNC119, DIS3, BOD1L1, KDM4B, ABCA1, USP48, LTAP1, H2BC5, MVP, HERPUD1, HS3ST3B1, RIGI, RPS2, SP140, CHD7, RPS6KA5, TM4SF1, KYNU, SLC71A2, AGTRAP, ZFAND5, DERL3, PRR11, TNFSF10, CDCP1, NR4A2, PLEKHG3, PUM1, HDGF, USF2, GGNBP2, EGLN2, UBL5, LTB, ARHGAP18, ERF, TSC22D1, JAK2, TUBA1B, HVCN1, HLA-F, SIGLEC14, PCGF5, RALB, COXFA4L3, POLR1H, ZMYND8, GUK1, FLOT1, GMFG, BMI1, NFKBIA, PPDPF, ARPC1B, PSAP, ATF6, ICAM3, CTSD, GNAI2, RNF31, IL18BP, RIN2, TMEM62, PIK3CB, SAMHD1, LRPAP1, SP3, EFHD2, IRF7, GPAT3, RPL39, SRXN1, POLR2C, HBEGF, RPS24, TOR1AIP2, PABPC1, HNRNPD, RASSF2, TFEC, ATP1B1, NFAT5, SPP1, CXCL5, S1PR4, EIF1B, NFATC3, SLC9A8, KATNBL1, CCNL1, TNFRSF10D, IFIT3, COX7A2, RPL27A, SLC38A2, KLHL24, ZNF354A, TLR4, THBS1, ADCY7, STK17A, PCBP2, INKA2, BLZF1, ACOD1, SOD1, MTCH1, RREB1, SLC44A2, GSN, CMTM3, GPR27, TOPORS, VASP, SET, ARHGEF2, ALAS2, CD69, PGD, SIPA1L2, P2RY14, PLIN4, PHOSPHO1, HLA-DPA1, GTPBP2, IRAK1, CCNJL, MYL12A, INPP5D, HIF1A, CSTF1, CSRNP1, IKZF5, C17orf107, TLK1, CD2AP, MANSC1, HCST, PIWIL2, NDUFB6, PELI1, TLE1, PFN1, RPS9, NOTCH2, PADI2, PNPLA8, NOTCH1, FAP, PLSCR1, PTPN22, IFI44, TMEM123, NFAM1, CCL3, JAML, HM13, CCL3L3, HSBP1L1, RPS4X, PLEK, SDF2, OXSR1, FRMD4B, GNG2, BRD8, TPST2, SEC31A, CLEC12B, CRNKL1, RPLP0, PXK, UTY, IDO1, CLEC5A, PGGHG, CASP7, TLR8, PSMA6, STX11, PPM1F, EIF4A1, LAMP1, TNFRSF8, TMEM192, TSPAN2, ARHGAP25, GAS7, SYNE2, LPCAT1, CTDP1, LY75-CD302, MYCBP2, SOX4, DRC7, NFRKB, CD68, PDE7A, FAM184B, GSPT1, C9orf72, DDAH2, FOXO1, SCYL2, GAPDH, EHBP1L1, MIF, PRRC2C, POMP, SLC43A2, SNF8, MED25, ANKRD13A, TRAF1, PBXIP1, PNPLA6, UBE2M, UBR4, FBXO30, MORF4L1, SLC3A2, IL17RA, S100A10, KLK13, NCOA4, HLA-DPB1, IRF5, CCNY, KLF9, FKBP5, MMADHC, TNFSF8, CHST12, LAMP2, RASSF3, GNA12, TMX2, HAL, IGHMBP2, CXCL10, KRT23, HSP90B1, OXA1L, LCP1, UBE2S, WWC3, CNST, RNF39, VPS9D1, NFKBIZ, TTLL12, CDK5RAP2, SLCO5A1, TRMT6, CALHM6, UBE2B, ZCCHC10, TMEM71, SATB1, EIF3E, CXCR1, ENTPD1, YARS1, RNF213, HEXB, ARID4B, AKR1C3, CEP350, MAFF, PLEC, STXBP5, CTSA, SORL1, TXN, HES4, SLC71A1, PLEKHO2, BIRC2, ACSL5, PAG1, GALNT5, SPATS2L, LTBR, UBE2W, OLAH, RAB21, SIRPB1, LIMS1, CIRSR, CYSLTR1, IER2, IFIT2, RTN3, CAPZA2, RIPK4, MGAM2, DDX60L, ZMIZ1, DIAPH1, FOXN2, CCND3, DAAM2, DUSP2, H3-3B, CKLF, ATP5F1E, SWAP70, CEP170, TOR1A, IGF1R, TOR1AIP1, SMARCD3, TNFRSF1B, PRORP, GLRX, CTSG, HCAR3, CARD16, PLPP3, SDC2, ABHD17C, ZC3HAV1, TKTL1, ICAM4, TCIRG1, ARHGEF40, SLC26A11, THOC5, PLBD1, DENND3, ARHGAP30, PKM, OAS3, GBP4, HBD, ABTB1, ARID3B, RLF, C18orf32, ZNF267, TRIM26, IL1R2, OAZ1, LAMP3, TMIGD3, FUNDC1, H2AC6, CLC, CBL, TBC1D2, IRF2BP2, IMPA2, H2BC21, HSPA1A, IFITM3, CMTM6, PHACTR2, SLC26A6, FUZ, UBE2D3, NAIP, SYK, CSGALNACT2, PNRC1, SIGLEC5, ARF1, CREM, SEC61B, GCLM

Column: jciinsight-6-152288-s100.xlsx-neut_CvF-Supplemental_File_4_Balanced_Group_Differential_Expression_with_Gene_Ontology
Caption: Supplemental data set 4
Genes (2368): DOCK4, EHD3, DDX3X, ARID4B, RARB, VMP1, UBE2L6, RASSF5, SEPTIN8, CDKN1A, PLS1, LAX1, CNN2, RPL18A, ATP2B1, TRIM46, DEPDC5, SATB1, C1QTNF6, STK4, STEAP4, SCN1A, ZNF616, GABRP, HP1BP3, ALS2CL, DBP, FARP1, FAM3C, P4HB, EMP2, UHMK1, CMTM1, BMP1, SP100, NT5C3A, TMPRSS11B, CDC42SE1, TLR6, OAS1, UNC5C, SPCS1, CEP70, SYNE2, VSIG10L, PIK3CD, CLEC1A, SASH3, CCNB1IP1, LONRF3, FBXW11, FSTL1, CNEP1R1, PTGS2, RAB3D, GRIN2B, DUSP16, NBEAL2, MFHAS1, MYO5B, CXCR1, PGK1, GALR3, NOTCH1, RAD23B, LGALS3, IFIT3, TMEM8B, SKP1, TGFB2, RARG, RPL23A, SAA2, RASGRP2, RSU1, ZNF70, SPHKAP, ZNF57, HMBS, FKBP5, MINAR2, IDO1, PAIP1, SDC4, LPIN1, FCGR3A, ERBB3, RRM1, SEMA4D, COTL1, CREBRF, HSPB1, ZCCHC2, TRAF3IP3, KDM6B, RPS4X, MAPKAPK2, KLF2, SERPINH1, NUCLEOLIN, ZNF875, NFXL1, EDF1, MX1, CLEC2B, ATF5, EPHA2, CFD, ROCK1, SRD5A3, MACC1, PLEKHO1, JARID2, VAMP8, RDH13, CAMK2D, HERC5, GCNT3, ECHS1, AMER2, GIMAP4, IGFBP3, TSSK2, RBPMS, LAMTOR1, KPNA1, RPS8, TPST1, ARHGAP26, EPHB3, RASSF2, ILF2, CCL4, DSG2, KIFAP3, CCL4L2, STEEP1, HLA-DPA1, GTF2IRD1, GBE1, NOA1, KTN1, MLPH, IFI6, TUBB2B, NAP1L1, PA2G4, FUT3, CEP350, MYORG, VARS2, FOXO4, CEACAM6, IFITM1, TIMM23, PIAS4, CD276, CAPG, TBC1D9, FCGR2C, NFIB, GBP4, PHACTR1, MYDGF, PARP12, M6PR, TTC34, PIWIL2, LTA4H, ANXA9, OLFM1, TJP2, LCP2, WNK2, GADD45B, APP, ERBB2, ZNF555, BRK1, CCL17, NUP42, SMS, BRD2, ZNF146, TASL, FGL2, CMPK2, ZNFX1, AHNAK2, DDAH2, PEX13, FCGR3B, KDSR, VASH1, RAI14, SEC14L1, TICAM1, EIF2S2, EZR, FMNL1, PLEKHO2, VPS13D, MARVELD3, ATG16L2, DYNC1I2, SLC11A1, CYB5D1, TNF, CUL9, RHOB, ACACA, SMARCC1, MUC16, DDI2, NPHS1, SPTLC3, METTL9, RPN2, TBC1D7, MAP3K4, TBCE, YOD1, MAP3K2, HPGD, BMP6, RPL35A, MBOAT7, REV1, VPS13B, MAP2K3, CDCA2, POLR2L, PREX1, EIF3F, ANXA1, MYLIP, EEIG1, TNS3, GREM2, SAMD9L, CDCP1, ITCH, RPL19, KCNJ15, MBP, SDCBP2, SASH1, RPL37A, TMEM67, H2AC8, HECA, AHR, RPS6, CD74, SPTBN2, CD93, SLC25A6, TMEM59, TCERG1, LANCL2, NFKBIA, AMD1, WEE1, PXN, RDH10, TOP1, CTNND1, ZNF385C, RND3, MYL6B, AP3M2, RPL14, MARCHF8, RPL10L, TPPP3, PABPC1, ADGRF1, JUNB, SERPINB7, PCBP2, OPTN, CLEC12A, CXCL5, ARAP1, SP3, BAG1, SKAP2, SAMD3, UBASH3B, EXTL3, CAMSAP3, HELZ2, SGPP2, PTER, RALBP1, AAAS, RPL3, RPLP2, MISP, ZNF200, SERBP1, BZW1, NHSL2, XPOT, EIF1AY, HBD, IL18R1, POLR1B, C12orf76, SYAP1, LEMD1, SDHC, ZSWIM9, NHERF2, RHOD, CACNA1B, LAP3, APOL2, PHACTR4, RAB37, RPL15, PELI2, PRPF19, ITPRIPL2, ANKRD37, PPIA, FAHD2A, PPDPF, LCN2, NIBAN2, FUT6, HDAC11, NCKAP1L, H2BC5, RDX, TMEM273, PRLR, DDX60L, HAPSTR1, ABCA7, BRAF, SNX5, FGD2, COMMD10, NAA10, CCDC146, CXXC5, HLA-C, RPH3A, RELL1, NECTIN4, ATL2, SIRPB1, CD53, ARL4A, IL6R, RNF13, IL4R, SMARCA2, MRPL11, SBF2, TREML2, C10orf71, DNAJA4, YES1, OSER1, RARA, ASTN2, SLC43A2, RBFOX2, NBL1, ANK2, MED24, MPZL1, SRC, HAUS3, OR5AN1, BMP4, GLUL, MREG, SLC71A1, SLC20A2, NAGK, CALM2, PYGL, TCP1, MAPK6, TRIM16, HDGF, PLBD1, RNFT2, TSPAN1, ABHD5, ARPC5L, GNPNAT1, MX2, MAP3K12, PML, FGD5, SPRYD3, PPEF2, RPL34, TRAF4, SNX9, LSMEM1, KRT4, CSF2RB, PIAS1, SLC2A1, OSM, MUC1, RBMS2, ZC3HAV1, RFK, GRB7, PTGR1, RPS15, PPP1R3B, SELENOH, RUNX1T1, SLC27A1, RASD1, CLDN12, CDK5RAP2, ETFB, RRM2B, TMEM25, CDH3, KRT13, ULK2, GLUD1, SULF2, ACOT9, TMEM161B, CRCT1, PLXNB1, NR4A2, MARCKS, HOOK1, PORCN, CLDN23, EPB41L2, MRPS25, CCAR1, LONP2, RBCK1, MARVELD2, RPL4, SNX4, CHST11, NDUFAF8, CEACAM3, TDRD7, TMX3, MAL, EI24, ITPK1, TJP1, NGRN, PSCA, PDZD11, MXD3, IL1B, PFN1, SLC34A2, ZNF267, CLIC4, AK3, VPS8, AQP9, CAND1, POU2AF1, RPL29, A2ML1, ADGRE2, ACADM, GOLPH3L, CIITA, GM2A, FN1, NOB1, EFHC1, EMC10, IVNS1ABP, RPS3, PAG1, SLC44A2, PARD6B, FOSB, NPM1, H1-4, TMEM220, COXFA4L3, NAV1, ACTL6A, ZNF780B, PPP4R3A, NFIL3, MACO1, FMO2, ETV7, RPS14, NRAP, SYTL5, TOMM40L, TJP3, DAAM2, TPD52L2, MECP2, PKD1, SOD1, IER2, TTC3, YY1, RICTOR, ONECUT2, EIF3D, RASSF7, NOTCH2, HNRNPH3, MRPL30, ATG3, RPL41, SANBR, ATP6V0A4, HCAR2, PGRMC2, BEST1, PLEKHA5, MPEG1, GBP5, MUC20, ATP1B1, UBXN2B, TMPRSS11D, TYROBP, ANKRD65, ARHGEF10L, KCTD1, ADCY6, WSB1, LRRC37A3, DSTN, RPL27A, GRSF1, FAM53C, CNN3, FOSL2, ATP1B2, HLA-E, ANTKMT, SELENOP, PTPRF, FYB1, DYNC2I2, HRK, CD300LD, ATG2A, APOBEC3B, TCF23, CYTH1, SLC41A2, CCT8, TMEM165, APOBEC3A, CNKSR3, FAM8A1, RPL21, MRPS16, IQGAP2, LY6E, TMED2, RUBCNL, ARL14EP, ZFP36L1, PTP4A1, MUC17, GLO1, LPCAT1, RPL12, CASS4, ZYG11A, GRHL2, MYO1E, TULP3, CPD, TENT5B, LDLR, XRN1, LUZP1, CAPN2, EIF4B, SERINC2, MYD88, ARHGEF33, SHISA5, RNF149, ZDHHC3, ARHGAP21, EVI2A, CYSLTR1, CHAF1B, WWC1, EGR3, CEP41, CFAP107, EIF3A, JCHAIN, RHNO1, EEF1A1, ANKRD11, HAS2, CLU, RPS16, SDHAF4, CHSY1, AHCYL1, BMP2K, HCLS1, KRTAP4-9, SQSTM1, UACA, PIR, CCT2, SIK3, PBX3, ARFIP1, SPINT2, MYO1F, CEACAM7, CDC42BPB, NXN, DNAH9, DAZAP1, RPS10-NUDT3, IRS1, ENTPD5, S100A6, GPRC5B, PAPOLB, ZNF652, DMD, SPAG9, CCDC71L, WASL, DNAH5, PCDH7, SRL, EPPK1, NCOA1, PRSS27, NAT14, CES3, SH2D4A, GDI2, ZNF264, ITGA2, RPS21, TMEM71, RPS7, KLHL15, CCT4, ANKRD36C, RPS15A, DENND3, SUCLA2, MLKL, ODF4, DNAJB1, GRIK3, EME2, ZNF492, PAX5, NDFIP2, FRRS1, EEF1G, IFI44L, RPL23, HSPB8, PIK3CG, DPYSL3, NIPAL3, STAT6, PDCD11, H1-10, ARHGEF12, MFN2, SOX4, DUSP5, SFT2D1, EPSTI1, CRYM, PRDM8, EVPL, GPR153, IL18, PGS1, ZNF395, AKNA, PCDHB11, PLIN4, REC8, CSMD2, VAPB, ATP5PD, SLC26A9, TNFAIP6, SPDL1, TOMM6, AFF3, VIM, UBTF, SLC45A4, IFIH1, ST20-MTHFS, CEACAM5, TIMP3, GNAS, ESRP2, ALDH3A1, CD200R1, HEG1, UNC93B1, DIAPH3, SEPTIN11, SP140L, METRNL, PHF14, ISG20, CD86, KIF26B, LRATD1, HSPA1A, ANXA2, EXPH5, NOS3, FZD6, RAB20, AMOTL2, LYPD4, BIN2, PDS5A, GAPT, GAB2, MID1IP1, TRIB1, LYSMD2, SUMO2, TDP2, ESYT2, EEF1AKMT2, RAB10, PELI1, EMC9, PDPK1, ARHGAP31, SEMA3F, HECTD1, SMARCA5, AFF1, CSRNP1, MICAL3, NIPBL, SACK1A, CENATAC, ELL2, ZNF440, TMEM254, SLAMF7, CYSRT1, HMGB1, TTN, DDX17, ACTMAP, NDEL1, RNF223, FFAR2, RMND5B, GGA2, OAS3, VEZT, HLA-DRB1, MTDH, SDCBP, TACSTD2, STK39, IKZF3, RPL7L1, ALG9, ZFP2, PRSS22, EIF2S1, PXDN, OBSCN, RGS1, AGR2, TIMM10B, PKP2, PIK3R5, TMEM184A, ITIH3, NEK4, SLC19A1, FLG, UBALD2, ERN1, DTX3L, HSPA5, NMI, S100A12, API5, INTS6, CHIC2, TBC1D14, HTT, SOD2, SGSM1, S100A16, MORC2, MYCL, SPINT1, ARHGEF2, SPP1, LMBRD1, UQCRFS1, RPS26, PLS3, WASHC4, LSM8, VPS37B, NIT2, MAB21L4, PDLIM1, PRDX1, UBE2W, SMAGP, SACK1D, CD52, ZNF764, LRIG2, PARM1, DZIP1L, SEC31A, TMPRSS2, RCC1L, FTL, HOOK3, TTPAL, PTMA, MYO9A, C16orf54, SERINC3, MSL1, SPSB3, HDAC9, XAF1, AGRN, CASP1, PACC1, CREM, ATP2A2, PSMB8, SLC25A23, CSNK1D, GCSAM, GAN, RTKN2, BTF3, SETX, FGD4, HOPX, AMOT, ZNF891, FUT2, VARS1, PTPN11, EIF3H, RASL11A, HLA-B, IRF8, LRIG3, RPL6, CARD11, RPE, C1orf116, MYO9B, NFAT5, ACTN1, PLB1, MAP4K5, RNF24, GOSR2, NCOA7, PER1, MUC3A, UBR4, CNDP1, PPP1R18, TMEM154, SLPI, PDIA4, HERC6, CBR3, MXRA5, NOP53, WDR97, HNRNPA1, DIO2, MT-ND2, STX11, IL1RAP, CAPS2, PHIP, TMEM258, EHF, STAT1, NAPEPLD, POLD4, RPL18, SOX9, HSD17B11, PPOX, TMPRSS4, HNRNPU, TRIM2, CSRP1, DVL1, TENT5C, NIN, KMT2B, EIF4E, LDHD, ELF3, GPATCH4, HMOX1, MYLK, SET, RNF213, SRXN1, PARP8, CSNK1E, DENND5A, ABHD11, DUOXA2, EIF4G2, TTC9, SERINC4, IGFBP2, RHCG, MAGI3, RNF130, H3-3A, TNPO2, RBM5, TWF1, TOMM20, LYPD2, TNRC6B, CEP104, PTPRT, MYO1D, ICMT, TREM1, CAPN14, MYL6, GPRC5C, CADM1, ZDHHC24, RNF26, SP140, ATOSB, ITGB7, ARHGAP10, SIGIRR, CTSS, CALM1, TRIM25, IER5, ATG9B, ARHGAP5, ARHGAP25, SDR16C5, PTK6, SPC24, YWHAB, SAMD9, A4GALT, CBL, CCND1, CACFD1, NLRC5, DOK3, ARHGDIA, WDR3, SERF2, CSTB, RGS2, HBA2, HPCAL1, SMAP2, ELK4, BACE2, C19orf53, RPS27L, NAIP, TMPRSS11A, ZNF599, CDC42, CSF1, TMPO, ATG14, ETHE1, TRIM26, DLGAP2, MAST3, MFSD1, IL1R1, CSF2RA, MT-ND3, SH3BGRL2, LITAF, FNDC3A, FBLN1, EPOP, PIP4P2, DDX60, CCR3, RUFY3, CGN, GPR65, KARS1, TSPO, PHKG1, RANBP2, ANKRD40, C3orf62, FERMT2, EIF3E, ZBP1, PCDH1, CCDC88A, FBXL5, TSPAN3, GEMIN5, ANKLE2, RAB11B, SKIL, ABI2, CCRL2, ZNF829, PRSS8, COX5A, HNRNPC, RUSC2, SH3PXD2A, APOBR, CD83, B3GALT5, LIMK2, LMAN1, RPS28, ZNF420, PHOSPHO1, ALDOC, CREBBP, CDC42SE2, DHX58, NDRG2, INPP5D, CYRIB, GRM6, ITGB8, BNC2, C9orf72, HES2, ACYP2, UXS1, ERO1A, KRT24, CFDP1, RPS3A, DOCK1, TFE3, SERTAD2, STX6, CREG1, MT-CO1, TC2N, MAS1, SAT1, BCL6, STT3A, FEM1B, PLPP2, ANKRD36B, CD99, TMPRSS11E, ELOB, RPL24, PRRX2, ZNF316, TAP1, CLCA4, PKM, PLOD2, CBX5, PLEKHG1, ELOA, DOCK5, NACA, IFIT1, IFT172, NDE1, FAM133B, CCNH, HSPA1B, TNFRSF1B, NR1D2, CORO1A, MNDA, GBP3, SUCLG2, EDEM3, SYT17, CPEB2, ERV3-1, MBNL1, CHORDC1, CORO1B, PLSCR1, ZSWIM4, FGFR3, MMRN2, ABLIM3, ANP32B, JMJD1C, PLAC8, NFAM1, MORC4, LDAF1, ST13, CDC50A, APOB, SLA, GPRC5A, MYO19, DR1, KRT80, SNRPD2, VDAC1, RBKS, WDR1, IDE, PMS2, KRT8, ARID5A, PSMD5, TSTD3P, TXNRD1, RPS27, PLAT, TMEM164, LSM4, DENND2B, H1-2, CLCN5, NFKBIZ, USP18, C3AR1, HBB, GADD45A, DISP2, MGAT5, CLIC3, EIF3K, PTPN7, COX6B1, SPNS2, TRIM72, KLK11, PERP, CD55, EHMT2, CASKIN1, SLC7A13, ALDH1L1, SPATA31H1, SFPQ, MTAP, TPM1, LLGL2, TRIM38, ALOX5AP, OXR1, PRKCB, WARS1, VPS35, CAMSAP2, KMT2A, FUS, PSMD14, GOLIM4, QRSL1, BCAR3, NTMT1, SLK, PATZ1, MAP1B, RPF2, UBR1, UBE2K, RANBP1, AUNIP, NCALD, LAPTM5, LY75, TSC22D4, ECHDC2, HSPG2, KATNBL1, ZNF8, ADM, SAMD12, KLF5, TNFRSF8, PDE4DIP, RIPK4, EEF1B2, GNAZ, STK25, IKZF1, THEMIS2, CXCR4, CRIP1, FGFR2, RAB3C, NBN, ZNF75A, COX6C, NHSL3, YWHAQ, NME9, RILPL2, INTU, NFKBIB, PHLDA1, NKIRAS1, PLEKHM1, MKRN1, SSBP3, KAT6A, DYNLL1, PSMB9, SAA2-SAA4, BACH1, LAMC1, SLC25A37, CALR, ITPKC, CCNC, EXOC6B, GPALPP1, TGFBR2, AR, EXD1, MRPS17, NTN4, RPL17-C18orf32, NDC1, SEM1, NSMCE4A, TAGAP, EPHB2, CCR7, IER3, PFKFB3, EIF5B, DDX1, WDR26, TTC23, GBP1, ZNF785, SLC6A6, CRAT, FBL, SLC15A2, PLEK, NSMAF, NUCKS1, AQP5, GNG12, PLXNB2, LHFPL5, F3, ABHD2, PARD3, PPP5C, RPL10, SPRR2E, ZNF438, BCAT1, ANPEP, KIF13B, LYNX1-SLURP2, SWAP70, CAMSAP1, CTTNBP2NL, NEGR1, PEA15, USP6NL, PFDN1, POLR3B, ADAM8, MEFV, SERPINB2, IGSF21, SEC61B, SORL1, ADAR, TLE5, ARAP3, ATP5F1E, LIPN, AKR1B10, KCTD3, CYFIP1, MVB12A, SUFU, CDKN2B, BTNL3, UGDH, ZDHHC18, TMEM123, CDYL, SLURP2, MCM3, ADGRG6, BOD1L1, TET2, SBNO2, SLC5A5, FBXW5, ITPRIP, FXR1, DRC7, HDAC4, ZNF117, IL36G, MFAP5, CDV3, FOLR3, TNRC6A, SLC18B1, CD79B, GPR180, ZNF669, ICA1L, CSF3R, TRAF1, KIAA0040, NHSL1, TOMM20L, MGAT2, CD24, BTG1, LRP4, SLCO4A1, SPATA6L, RNF19B, SGCB, CCDC50, CHD2, B3GNT3, SNRPF, LAMB3, PDP1, PPP1R15A, NBPF11, BLVRB, NDST3, MMP14, ITSN1, MT-ATP6, AMPD2, SLFN11, OVOL1, MAK16, RPS18, MEF2D, MBTPS2, IQGAP1, APOL4, MEX3C, TBL1X, DNAI1, CDK4, PIK3IP1, TRANK1, CXADR, RRP1B, CCL22, EPS8, BTN2A1, PYCARD, HSPH1, TNFSF10, SMCHD1, APPL2, ZNF107, ADGRG3, CDC14B, ANAPC7, SMYD2, NETO2, SLC23A2, RPL5, EXTL1, EMILIN2, RAB32, ARMH4, CAV1, OAS2, CEP170, CST7, EFNA1, SNX29, RPS29, UBAP1, ANKRD28, PHPT1, RTCB, EBNA1BP2, ABO, IGF1, FRS3, PPP1R16B, INKA2, CD47, SRPX2, CCT3, RPS17, SLC2A10, LRRK2, ESPL1, RBBP6, PLEKHA1, TSPAN6, SLC38A2, VPS28, RPS13, ASS1, COP1, RPS2, DDR1, IRS2, CEACAM4, RNF166, SIM2, MS4A1, RASAL2, ALDH7A1, SP110, MZT2A, SLC12A2, EVI2B, B4GALNT3, GLIPR1, ALDH3A2, TLR4, SLITRK5, MIEF2, FANCL, ICAM1, PPP2R2C, MZT2B, CCL3L3, LAIR1, DYNC1LI2, MS4A10, IQSEC1, KHSRP, MSLN, TRIM17, SCNN1A, UBA52, CCDC120, ADIPOQ, SAMHD1, ANKRD13C, FSTL5, JOSD1, SIGLEC8, MDFIC, TMTC3, KIF16B, CSNK1G2, ITGAX, ZFP36L2, ADGRG5, SUN1, NCF2, TOR1A, ESRP1, SPINK5, AP5B1, ARHGAP32, HLTF, CTSH, SMAD3, SEMA7A, LYPLA1, KMT5A, RPL27, ANKRD44, SSRP1, PDXP, CORO2B, FBXW8, HSP90AB1, FBXO32, ASL, PTPN1, SMG8, TSPAN13, PLIN2, CCNE2, KCNV2, SFT2D2, HLA-F, DDX42, C5AR1, ARHGAP45, PLP2, GLRX, OR4D1, MTMR12, RALGAPA1, PIEZO1, KRT19, CDC37, PLAUR, FKBP4, IGSF6, METTL6, CDH7, RIN2, MT-ND5, MRPL47, MED11, MUC12, BTG2, RBBP7, C10orf105, SRP72, BHLHE41, DNAJC21, HOGA1, ADIRF, STRBP, RPLP1, FNIP1, RAF1, DAPP1, RPL39L, STK40, ERLIN1, GGT6, TP53TG5, STS, CBLB, MYCBPAP, HMX1, DBT, SCUBE1, CHDH, SERPING1, MEA1, VCP, MMACHC, UBL5, CHAF1A, RPL39, H2BC3, NOPCHAP1, NME1, ATP5MC3, NUPR1, MXD1, KRT78, PACSIN2, SSH2, DFFA, HSP90B1, ADGRE5, DND1, CAMTA1, UBE3A, SNN, MUC4, GET4, STYK1, KMT2E, DHRS3, IGF2BP1, ACTB, FOXQ1, MFSD6, MYO6, ZNF22, PDE6B, CFL2, ALAS2, AP2M1, SOX21, NAA15, RBM41, ELL, MOB3A, DCTN4, VWA3A, TRIM47, WIPF1, FCAR, STC1, PSMD2, RRAS, CAT, EP300, KIAA0408, DLG3, TNFRSF21, RPS27A, TNFRSF13B, XPO6, TNNT3, SORBS2, HMGA2, GPT2, CLDN4, GABRG3, SLC6A17, CYSTM1, TCEAL4, AIF1L, PSMC1, PRKDC, USP15, UBXN1, MT-CO3, SPRR1B, SDC1, MIER3, UNC13B, MBNL2, ST8SIA4, RPL35, NUP210L, LGI1, SH3D19, EML4, AIM2, IFIT5, OASL, CDKN2AIP, CHI3L1, UBB, ARHGAP30, PDE3B, CEP170B, SIPA1L2, RASSF3, MT-CO2, RNF7, CYP51A1, HBA1, CLTA, DDX3Y, DAAM1, TBL3, GOLGB1, IARS2, MYO1B, PARP9, ALDH6A1, ITGB1, CECR2, RPL8, UTP11, ZFYVE16, CST9L, PHF11, TOR1AIP2, SEPTIN10, LY6D, NQO1, ITM2B, KCNK1, RPLP0, TRIP10, CIMIP2A, CCL3, ZNF850, TLCD1, NR4A3, VSIR, TCTN2, RPL13A, VCPIP1, CKB, SNX20, SPATA21, P2RY1, FRY, GTPBP8, CHST4, LRRC8A, RPS23, MAPK13, OR14J1, KLK10, GTF3C6, PECAM1, CDH23, POLR2D, FCGR2B, USP32, GBP2, SPDYE5, RALA, TUBB6, SLC25A43, BCL3, CSDE1, RPS20, NFIA, TBCK, LYST, CEP250, PICALM, EDN2, IFITM3, PSMC3, LARS1, ELF1, PHC2, ATOSA, PLPP7, S100A4, TMEM132B, CD79A, SMARCA4, CDS1, ACTR2, ZNF329, HSP90AA1, CYTIP, FCRL5, IFI35, RNF208, GNL3, EPS8L2, GTF3C2, BMAL2, HSPD1, P2RY14, ASPH, TUT4, MIDEAS, PGD, DEF6, RNASE7, HMGA1, ETV6, PDIA3, SEMA4F, LMO7, ASAH1, C6orf118, GNE, RTP4, GSTP1, TXNIP, RPL36AL, VDAC2, ZNF473, CLIC1, CTSD, OSGIN1, C3orf70, BCL2L1, HSPA8, URGCP, RSRP1, RSAD2, IKZF2, RIOK3, LY6K, STN1, MYH14, EDARADD, RUVBL2, SERPINB13, MRPS5, TPRG1, LMO2, CCDC73, ABCE1, TP53INP2, PAX9, CIT, YTHDF1, ZNF664, REL, CDKN1B, PLEKHB1, UQCR11, BCAS1, EEF2, H1-3, PRDM4, ITSN2, FLII, ZNF704, MET, CACYBP, NECAP1, ZNF19, SCEL, FAM186A, PTPRE, PTPRH, BCL2A1, GALNT1, PDZD2, IPMK, ANTXR2, TOMM70, TMED8, STX3, TET1, ARHGEF6, ZNF750, RARS1, GNA13, SNRK, NADK, ATP10B, LAMC2, IL36R, PLK2, MAEA, TOR1AIP1, CANX, QPCT, SLC22A15, EPS8L1, SRGN, UBN1, ZNF516, CCR5, NFE2L2, PAK1, DOCK8, ZFAT, TTC19, PBX2, GYG1, RAPGEF1, NDUFB10, ZNRF1, PER2, OR11A1, RPAP1, IFI44, PIK3CB, KIAA1671, RPL10A, RPL26, IFRD1, CAMK1D, MME, ELOVL5, COBLL1, SLC25A5, RAB24, RIGI, CLOCK, TMCC3, ZBTB38, FBLIM1, SVIL, YWHAE, LAT2, RPS5, CLEC7A, ATP6V1B2, MTMR3, EMP1, FRMD6, AGO4, DDHD2, ZNF823, FGD6, FOS, TSFM, TIPARP, PTGIS, DOLK, KEAP1, MPLKIP, PRKD3, ATP2C1, FIS1, RPS19, PPIP5K2, PHF6, NUB1, TEAD1, IPO5, ZFAND5, RC3H1, BLTP1, CD59, RPL13, GIPC1, AFAP1L2, SLC11A2, ARGLU1, SRGAP1, PCNX1, NINL, ATP5F1A, NABP1, GPR137B, DHX36, IRF2BP2, PABPC4, PHLDA3, STAT3, KMT2C, LNX1, TFDP1, RNF185, TSC22D3, ADCY3, PADI1, PDCD10, SPIB, CCN2, ELP5, KRT7, HS3ST1, TGM2, ALPK1, HLA-DRA, ACVR2B, ZNF431, PKIG, HARS1, SERPINB6, IRF7, RPS24, JUP, SIPA1L1, MYO1C, BCAS4, TFCP2L1, HAL, MGST1, SYTL3, UBR5, TMEM109, EIF2AK2, ITGA5, CSPG5, ITGA4, PRKAR2A, FBXO11, ISG15, SCIMP, LASP1, ARID5B, NTN1, TARBP1, RPL9, CD300LF, ELAPOR1, TUT7, SPRR3, ADAT2, GPR157, NENF, SCD, UTRN, H2AC25, MT-CYB, PROK2, H2AJ, RPS11, IFNGR1, CRYBG3, GABARAP, BANK1, S100A10, TMEM176B, PTK2, RCN2, MTUS1, KRT16, MUC21, SHB, MAP7D1, MCTP2, POLA1, MS4A7, MRPS33, MYC, SSR4, SLC6A14, INPP5B, DNMT1, CD274, ABLIM1, SHMT2, CYFIP2, PSMD1, CENPU, KRT17, C15orf40, DSC2, PLEKHG3, CC2D2A, RUBCN, TMBIM6, SAMM50, CSNK2A2, RPS25, CLDN7, DCUN1D3, ATP11A, PWWP2B, TTYH1, ABCG1, ADAP2, TACC2, OTUD4, SLC60A1, KLK13, CCT6A, NLRP1, RPL30, ZFR, PPL, NDUFC2-KCTD14, MYBBP1A, DUSP10, TRNAU1AP, PLCD3, MARF1, MPRIP, KIF27, CRYBG2, XBP1, HSPA1L, KRT15, NRAS, IRX2, EGLN1, CXCL6, HEXIM1, CDC23, MT-ND6, MCPH1, RAB11FIP3, DBF4, ZBED4, CRTAP, MRPL1, ADGRE3, BCAR1, CASP4, CAPN1, TGIF1, SOX7, NEDD4L, RPL11, MAP1A, ARHGEF40, KPNB1, CFAP36, SEPTIN7, ZNF23, LEO1, LRRC25, CASP14, CNTN2, GTPBP1, LMBRD2, TRIM69, SEMA5A, PTTG1IP, SLC7A1, MCL1, ATP12A, ATMIN, S100A9, IDNK, LGMN, ZKSCAN3, RPL32, DSP, UQCRQ, S100A8, SNPH, MTHFS, KLF11, UCK2, SH2D3C, SNX27, PDCD4, CHRM5, CMTM3, PASK, CXCL17, TPT1, NAPA, IFITM2, SYNCRIP, PRAG1, CHD1, MARK2, ARL5B, SLC35F2, P4HA1, ZFP36, KRT18, ALPL, TIMP1, PTPN3, ZNF382, ECM1, CRNN, PDZK1IP1, AGFG2, G3BP1, C1orf162, GK, PLXDC2, HLA-DQA2, GAPDH, VSIG2, CHST15, MUC22, SH3BP4, ANXA2R, NSA2, IRF1, HAUS5, KCNMB3, OR4E1, DDIT3, DBNDD2, CCDC43, DUOX2, TM4SF1, TMC5, PRDM1, TAF5, ARPP21, ADAMTS14, FHL2, TOB2, RBPJ, NOP58, TRIM22, RNF39, TNFAIP3, COPB2, CAPS, TINAGL1, PRXL2A, NCKAP1, PARP4, NDUFV2, HLA-A, PKIB, PPP1R10, DUSP14, NECTIN1, ST8SIA5, DEPP1, IL17RA, NR1D1, NEDD9, H1-0, KMT2D, FRK, TRIM5, DTWD1, ELP4, ATP9A, RPL36A, ACOD1, PHF12, EFNB2, BCKDHB, RAD51D, CALU, SNRPN, IPO11, PITX1, EVC, IFI16, PCSK5, UTY, TAP2, SH3GLB1, FUT1, MMP25, MOB3C, SRD5A1, XDH, TMEM192, PAPOLA, CES1, SOCS6, CD177, PTPRC, IGLL5, CCN1, B2M, PPCDC, LRRC49, IFIT2, GPC4, YBX1, PPP1R13B, CD81, TECPR2, TRIM29, B3GNT7, SLC12A6, C6orf132, MOSMO, ACTG1, DKK1, CYP27A1, NFKB1, ALDH1A3, PARP14, NDUFB11, CRYAB, PTCRA, RACK1, TNFRSF1A, OGFRL1, HSH2D, CGNL1, CSE1L, AKAP13, TNFSF13B, HMGXB3, POLRMT, VPS51, WFDC2, CYP1B1, PDXK, NONO, SCAMP2, CYCS, MAN1A2, FAT3, ZNF276, DZIP3, PRPH, SGK1, STIP1, DIP2B, HNRNPAB, HSD11B1L, PCYOX1, VGLL4, IGF2R, FCRL4, BAG3, GLIPR2, DPYD, CAPRIN1, ZNF746, RPS12, PI3, LMO4, TRPS1, SBDS, INSR, PTGER4, HDLBP, IQUB, BACE1, MAN2A2, ADRA1A, DOCK3, EMB, SNX33, APOL6, CD27, NAPRT, ABCA1, CMTM6, TOP6BL, PRR12, BAZ2B, STAT2, INF2, MT-ND1, CPLX2, HIF1A, CDC27, DCDC1, HYOU1, ENO1, AFDN, CYTH4, IL36A, FBN1, NCF1, TOR1B, RAB31, LDHAL6A, MT-ND4, FNBP1L, EPRS1, LIN28A, GEM, ANGPT4, GSR, CTNNA1, TRIM33, LRATD2, LILRB3, OSBPL10, JMY, COX7C, SLC26A6, KIF21B, LIPH, AKAP5, TATDN3, BUB3, MVD, NEURL1B, AHNAK, PLCB2, GNB5, TPI1, SEC14L2, DLAT, IPO9, SKIC3, COX5B, DUSP4, ECE1, HLA-DPB1, PGCKA1, CD1C, NR2F2, ARL4C, LMNA
